Gene lists read by software from the paper's tables and supplementary files (Rummagene). Names were converted to human gene symbols, whatever the organism studied; row order is not kept.

Genes (5): SLC2A1 CCN2 CA9 YAP1 VEGFA
Column: 12951_2025_3395_MOESM1_ESM.docx-1-Name

Paper: PMC12096713
